Paper: PMC8120220
Gene lists read by software from the paper's tables and supplementary files (Rummagene). Names were converted to human gene symbols, whatever the organism studied; row order is not kept.

Column: thnov11p6616s2.xlsx-genelist-Unnamed_0
Caption: Supplementary table S2  Click here for additional data file
Genes (729): BNIPL, KRT10, TLR4, IL16, EIF4EBP1, ANXA9, MCM2, EXO1, ATP2A2, BPIFC, ACP7, FEN1, CCNA2, ZYX, CA9, LIPG, B3GNT2, LRRC1, ANK3, NCAM1, LSR, RPS20, PLXDC2, MMP28, MAPT, PCDH17, IL1RN, IRAK1, ADGRB2, ANKRD35, TOP2A, LPCAT2, CIART, NFE2L3, DTX3, SHFL, CHMP4C, ANXA3, H2AJ, SFTPD, GPT2, KRT85, CCL21, CKAP2, CXCL8, RAB3IP, HTR4, KRT35, RAPGEFL1, FGFR2, COL26A1, MARVELD2, MMP12, KPLCE, SLC39A6, ACAD10, TMEM45A, STAMBP, MME, WDR1, CYP27C1, KRT26, ESYT1, TSPOAP1, LIMCH1, MCTP2, KRT25, ITM2A, HEXIM2, ADORA2B, MMAA, CWH43, NR4A1, SNTB2, MFSD2A, CERS4, SNCAIP, KRT28, DRC1, RUBCN, CCDC120, PTHLH, FRAS1, TMEM42, SRF, CREG1, SDR16C5, SLC11A1, CCNB2, NFKBID, WASF3, PAICS, ATP8A1, SLC16A3, TSPYL2, GRHL1, DPEP1, SH3TC2, ADAMTSL4, SBSPON, SEMA3A, FAM180B, WNT16, CHN1, RAP2B, FAT2, SVEP1, IGDCC4, CITED2, HDGF, KAZALD1, SLC6A2, RFLNB, ENOX1, BARX2, THBS4, NCAPG2, COL9A2, DLGAP5, ABCC10, GLI2, MAPRE3, CLYBL, HAL, RORA, TSC22D3, PHGDH, GALNT16, ITGB4, MFAP4, PLA2G4D, HSP90B1, CAMSAP3, FILIP1L, COCH, MPP7, TST, TMCC3, ACOD1, OSR1, INPP5B, NTRK2, KLK7, TNMD, ANGPTL7, KSR1, SELE, LRP4, STIM1, WDR59, PPIL1, TTC32, LGR5, GATA3, GABRP, ADAMTS18, VEGFC, MYOC, PODN, SLU7, E2F8, CDK5RAP1, SMPD2, COL24A1, ATG9B, ETFB, CD14, PTN, PSORS1C2, ADCY7, FOSB, LMNB1, SYT12, PSME3, PALMD, FBLIM1, MYO6, RARRES1, POC1A, CDSN, ITGB2, AZGP1, MARCKSL1, SH3GLB2, PRPF40B, SAMHD1, TK1, LHFPL5, AQP3, TFRC, PLA2G4E, BEND5, VDR, VEGFD, NUCLEOLIN, JCHAIN, PKM, COL4A5, PRPSAP2, DOCK8, ALOX15B, AREG, TRNT1, LYST, PLK4, CSTA, SRCIN1, ZNRF3, PKIB, TYRP1, RYR1, ATP12A, NHSL1, DNAJC12, PTPN3, MAOB, RPS5, INHBA, BMP2K, RPL23A, LRRC15, TNFAIP2, EFHD1, MOB3C, IDE, IDO1, KRT8, CYP26B1, AP1G2, THRA, ENAH, NAB1, GPNMB, MT-ATP8, PDE8A, FBLN7, S100A6, SCRN3, PRKD1, SACK1C, BCORL1, ETV4, GALE, NCKAP5, FLNB, ACSS1, ALDOC, TAGLN2, ALDH5A1, SERPINB13, KCTD19, NUP62, PTP4A3, RETREG1, CCN2, ACKR4, FHL2, PAWR, CSE1L, CAPN6, CD82, DTL, ADGRL1, MOXD1, SRGN, DENND2D, RGN, THY1, ARG1, PPL, KIF23, VPS13C, ISG15, PRLR, GDA, SYTL1, KRABD3, MAPK13, BLVRA, UBASH3B, CPVL, RND2, EPHB6, PLEKHO1, IL18BP, MEDAG, SERPINB7, PSAT1, SGSM1, B4GALNT1, PERM1, ZNF366, MT-CO1, SPINK5, THEM5, PTGS2, ASPRV1, PGLYRP1, SLC10A6, SLFN13, PARD3B, ANP32B, HPGD, HOMER2, TOB1, ACE2, GDPD3, SOSTDC1, LIPM, SERBP1, NR1D1, CENPU, CAMKK1, RPS12, EFNB1, C2, PTGS1, S100A3, TMEM88, ESYT3, FBN2, CLU, LNX1, SERPINE1, LITAF, CENPE, IFNLR1, CHCT1, CNTFR, ATOSA, C1QA, CDK1, FNDC5, IL1RAP, CYP4B1, RPL35A, RRM2, SH3RF2, RHBG, UGT3A2, WFDC5, CALHM5, SPAG5, TFDP2, SDR42E1, PIK3R1, KRT39, LRRC32, EMC9, POU2F3, ADAMTS17, OGN, PPIP5K1, NT5C3A, ITGB7, LVRN, LAMA3, DAPK2, IGFBP6, FST, ZNF45, CENPN, EPHX1, ASPN, ITGBL1, ACAD11, CORIN, TBC1D4, PLA2G2D, CRYBG2, TEX14, WNT5B, ARID5B, SCGB1A1, OCLN, TBC1D1, KLK5, DBI, EXPH5, RPLP1, VIPR1, CLIC1, LAMB3, MAGIX, BUB1, SHCBP1, ACSS2, TWIST2, UPP1, CNNM2, CLSPN, WNT11, CYP27A1, LYPD6B, GSDMA, FGR, ALOX12B, DNASE1L2, CHCHD6, ITGA11, TTC22, ZBTB47, ARHGEF28, EML6, TFAP2B, TMEM117, CCDC181, ZNF74, FBXO10, KIFC1, SLC34A2, ZBTB20, GPC3, MAP3K6, ETV5, MCM3, CPQ, HGF, TMPRSS11E, KALRN, PRSS53, KRTDAP, NPNT, ITIH5, ENTPD3, KHK, CDH3, CDCA3, ECM2, POSTN, GDPD2, SULT2B1, RGMB, SPHK1, PCNA, SLC5A1, AURKA, PTPRD, SMTNL2, KIF21B, C1orf162, TEC, FBXW7, LRRK2, ABI3BP, ADAMTSL3, PHYHIP, CCL4, PON1, TMTC2, IGSF8, LAMA2, KRT72, BCKDHB, L1CAM, PLK1, GFRA2, SLC22A7, FRA10AC1, MFAP5, ANLN, SPOCK2, PRKCE, KCNK2, ABCA3, CST3, KRT32, KIZ, PGM2, TIPE3, MCM7, S1PR1, KRTAP11-1, UBE2S, KIF11, MEGF9, METTL5, NFKBIL1, KRTCAP3, INSR, FAAH, FADS3, SPRED3, KERA, CTTNBP2, PYCARD, SERPINB8, ARL4A, FMO2, IFTAP, IFT57, WWP2, KCTD1, ZCWPW1, MMP9, SLC1A6, ALOXE3, STARD10, AQP9, RPL24, CASZ1, CAPN2, VCAM1, IGSF9, EXOC3L1, HP, PAMR1, COQ8A, IL1R2, NLRC5, CDON, DES, SPTBN4, SLC16A1, IL36R, SUSD4, TPX2, AKR1B1, PTGER4, MPL, MAML3, C11orf96, AKR1B10, LIPH, UBE2C, TNFSF14, C1QC, CHI3L2, C1QTNF5, CIB2, TMEM54, ICAM2, PRC1, BOC, NEK2, MEST, KRT71, FADS2, B3GNT8, RERG, ERBB3, KIF2C, PCK2, IL1B, ACSBG1, CPXM1, PLA2G2F, TLR3, IL20RA, F3, MPZL3, RACGAP1, ARL4C, TENM2, PRR9, SLIT2, MLANA, GPRC5D, SLC9B2, KRT73, SYNE1, CRNN, DNAJB12, SLC24A5, PLXNB3, SELP, TSLIG3B, SCEL, CYP51A1, CD34, SLC40A1, EGFLAM, IL20, CYSTM1, FNIP2, TIMP1, NUF2, SSR4, OSR2, HSPB1, MMP1, HECTD4, CP, PRNP, NES, EPYC, PIGB, GSN, CILP, ZFYVE26, EXTL1, FHOD3, LPL, VWA2, DSC2, SLC43A3, FRY, MCM4, SERPINA12, ALCAM, OGFRL1, PRELP, PGM5, KRT33A, BBOX1, B4GALNT3, PMEL, EML4, CDHR1, TPRG1, RCAN2, CDK3, PNP, FAM162A, ALMS1, MTHFD1L, SFRP2, EFHD2, ITGA5, ZKSCAN1, ALDH1A2, DISP1, NOX5, RASAL1, CUL9, RPL26, ISOC1, CHST3, UBE2V1, FAT3, FRMPD1, CEMIP, IGF1, ITGB3, SLC24A3, KIF20A, EXOSC10, SGCE, IBSP, MOCS1, P2RX7, GLT8D2, TNFRSF1B, KAT8, TIMP3, TCN1, POF1B, FRZB, DNAH2, ENPEP, KRT2, RIPOR3, TES, TPD52L1, TRERF1, MT-ND4L, LRRIQ1, CRACDL, KRT15, ID2, SULT1C2, CSF2RB, TSTD1, ASAP3, CPA4, HUNK, MMP3, ST8SIA4, CDCA8, VGLL3, CCT6A, ABCC3, CHI3L1, TNFRSF12A, CKAP2L, CASTOR1, SLC15A1, SPTLC3, CGN, SLC49A4, RAN, TARS3, MSX2, TLCD1, FOXN1, S100A1, STRA6, RARRES2, CFAP157, MYBL2, PLEKHB2, WNT10A, DPT, MCM5, ZNF800, RPS21, LHX2, CCN3, CXCL5, PLEKHA7, PADI3, TGM5, FREM1, CD53, KNL1, GPAM, LPIN3, KRT23, CTSE, ARL13B, HAPLN1, SMC4, TBX15, PDGFRL, COL14A1, SEMA4D, APH1B, CALML5, ACSBG2, PSAPL1, GJB6, SELENBP1, CSF3R, MMP13, SEMA3C, MMRN1, ATP9A, KRT1, BAZ2B
